Paper: PMC12869484
Source: Rummagene, which extracts columns of genes from supplementary tables. Genes are given as human symbols even where the study used another organism, and not in the table's order.

Column: ic5c05204_si_001.pdf-7-Atom3_1
Genes (9): C12orf57, C2, C3, C4A, C5, C6, C7, C9, PSMD1

Column: ic5c05204_si_001.pdf-8-N1; ic5c05204_si_001.pdf-12-C5
Genes (6): C2, C3, C5, C6, C7, C9

Column: ic5c05204_si_001.pdf-8-C2
Genes (7): C12orf57, C2, C4A, C5, C6, C7, C9

Column: ic5c05204_si_001.pdf-10-S2
Genes (8): C12orf57, C2, C3, C4A, C5, C6, C7, C9

Column: ic5c05204_si_001.pdf-10-C9
Genes (8): C2, C3, C4A, C5, C6, C7, C9, F2

Column: ic5c05204_si_001.pdf-11-Atom3_1
Genes (8): C2, C3, C4A, C5, C6, C7, C9, PSMD1

Column: ic5c05204_si_001.pdf-12-C8
Genes (5): C2, C5, C6, C7, PSMD1

Column: ic5c05204_si_001.pdf-12-C7
Genes (6): C12orf57, C2, C3, C4A, C5, C6
